Paper: PMC12809937
Source: Rummagene, which extracts columns of genes from supplementary tables. Genes are given as human symbols even where the study used another organism, and not in the table's order.

Column: 12876_2025_Article_4540.nxml-Table_1-Target_Protein
Genes (5): COL1A2, FBLN5, FN1, GAPDH, LTBP4

Column: 12876_2025_Article_4540.nxml-Table_2-Gene_Name_H; 12876_2025_Article_4540.nxml-Table_3-Gene_Name_R
Genes (7): ACTA2, COL1A2, ELN, FBLN5, FN1, GAPDH, LTBP4
